Source: Rummagene, which extracts columns of genes from supplementary tables. Genes are given as human symbols even where the study used another organism, and not in the table's order.

Genes (577): UBA7, FGFR3, APOL1, ZC3H12A, MAFK, PKDCC, FAM241A, GPCPD1, LMO7, UGT2B15, STON2, OR52N4, ORMDL3, IKBKE, FGG, MAL2, ACY3, SHISAL1, UGT2A3, TNFSF10, FGFRL1, AKR1C8, PDE8B, CORO2A, TMEM243, ALPK2, MOB3B, CXCL8, IFNGR1, GDA, H4C14, RHBDF2, MGLL, TYMP, ID4, SPDEF, IFITM3, DSCAML1, KCNK3, ADCY5, FGA, TRIM22, SLCO3A1, ISM1, BTN3A3, ADAMTS15, OLFML3, TLR4, GRIP2, CACNG6, ASPHD2, SLC17A3, SNTB1, RFTN1, PTK2B, MMP7, MATCAP1, HRH1, DNAJC15, C1R, ITGB2, SLC16A3, SOX8, KRT19, IL23A, CPPED1, IDO1, IL15RA, GCNT3, C14orf132, H1-0, GLUL, A4GALT, ACSL5, SOX13, TOR1B, IFI27, NT5E, MUC16, LRFN4, KIF26A, RAB40B, RAB37, CFB, IFI16, SBNO2, NPAS2, SLC51B, CISH, CRB3, HID1, SHANK2, MYO15B, UGT1A7, ADAM12, APOH, BIRC7, AGTR1, TNFSF14, ALX4, STS, FRMD4B, EPS8L2, GLRX, CXCL2, RASSF10, SGPP2, KIF12, SLC40A1, GPR141, WWC1, NME8, PLIN5, TMEM92, OTOF, UGT1A4, CEACAM7, GFOD1, HS6ST1, LGALS2, PRR15L, ARX, LIMA1, LTBR, KCNK5, SHH, LCN2, ACP3, MCAM, COL5A1, ARC, UGT1A5, LBP, TSPAN15, RASA3, MILR1, ETV7, AMBP, STC1, PC, BTC, IL4I1, GBP4, PARP10, RAI1, ECE1, RARRES1, SLC22A23, SH3PXD2A, RHOBTB2, DCC, HR, UBE2QL1, LINGO1, ADAMTS10, EPAS1, SLC46A3, CACNG4, THRB, SLPI, ZFP36, MUC5B, MT1X, FAM167A, DAPP1, ATP1B2, CCDC69, COL13A1, WARS1, SYT13, TEX261, DOK4, PRLR, LAP3, MYRF, DEPP1, GLIPR1, MAFB, IGFL4, GIMAP2, ST3GAL5, ARID5A, PSORS1C1, BICDL1, MUC13, RASSF7, CDCP1, SEMA4D, C3, CCL20, LRRC75B, TSKU, SLC23A1, MT1F, ARHGAP26, ONECUT3, DIXDC1, BST2, CASP12, MYEOV, CASP1, WNT7B, CIMAP1B, GLP2R, KIRREL3, GLIPR2, LPIN2, CFI, NNMT, TMC5, NUB1, PKP3, NEXN, THRA, FCGBP, MALL, ANK3, IL11, BDKRB2, MUC5AC, KIAA1217, ABTB3, ARHGEF10L, KCNK1, INHBB, DMBX1, PLA1A, TM4SF20, COL7A1, HK2, ANKZF1, SLC35F3, LGR6, MBP, BMPER, CCDC9B, THEM6, IGFBP3, CPLX2, CCN5, FGFBP1, NINJ1, ELOVL7, AGFG2, MX2, PDE9A, A1CF, EDNRA, EDN2, SULT1C2, LGALS9, ANXA8, HNMT, LPCAT1, PIP, RAET1E, TRABD2B, KRT15, B3GALT5, TBC1D2, GPRC5C, FSTL4, EPB41L1, TOX3, ABCC6, HNF1A, NCDN, PLVAP, CDKN1A, PLPP1, IFITM1, BDKRB1, C11orf86, APOL6, UBE2L6, PSMB10, GPSM3, C1QTNF1, DNAJC12, SQOR, USH1C, KLHDC7A, PLAAT4, MT2A, PRR15, SUSD4, RIMKLB, BIN1, DOCK9, ACSL1, EPHB2, P4HA3, MFSD2A, SLC46A1, UGT1A9, RNF19B, SMOC1, CACNA1D, GLI3, CIB4, PLEK2, SYNC, MBD4, C10orf90, CARD16, SLC22A11, LY6E, ELFN2, CASP4, SERPINE1, BAAT, TNFRSF1A, IER5L, KCNJ16, SHC2, GALNT18, MAN1A1, VLDLR, GMPR, SLC4A4, TRIM31, C3orf80, TSC22D1, EPS8L3, GBP1, ANXA8L1, IGFBP1, ZNF296, CHST15, PIK3C2B, STRA6, PTPRE, PARP3, NHERF2, SLC15A3, C4B, ALDH1A2, SLFN5, SMPD1, IL33, XAF1, PDLIM5, ST6GAL1, CAST, THBD, RAP1GAP, ZNF275, CD38, EBI3, ABCC1, ACSS1, GALE, PNMA2, SRC, TCN1, ADGRE1, LGALS3BP, UGT1A6, FOXJ1, TGM2, TENM4, KCNJ11, MORC4, PSD4, SH2B3, HABP2, SH3TC1, TNFRSF21, MLPH, ABCG1, CASP5, FGB, MPP7, TMEM37, ASB13, CCDC198, SMAD3, SERPINB9, ANKS4B, KSR1, KLHDC8B, TCIM, AGT, LIPG, CYP3A5, PIK3AP1, TC2N, NPY4R2, GABRE, UGT1A1, ALOX5, SLC16A4, ADGRG1, SAMHD1, PDLIM1, PLIN2, CITED4, EFNA1, S100P, CEBPB, SLC25A29, RAET1G, TSC22D3, MYO1E, FOXA3, DGKD, TRPC6, FZD5, SPSB1, SERPINB1, ROR1, MST1R, ABCC3, CLEC4E, ADH6, SP140L, GFPT2, TNFAIP2, SESTD1, STING1, GPR20, CA12, SEMA4B, PEX11A, CA9, CCL2, EHF, TNFSF15, NR1H4, IL6, TMEM140, UGT2B7, LYPD1, ABTB2, PRDM16, SPTSSB, TMEM184A, PI4K2B, CARD10, CLDN23, SLCO4A1, RNF43, TM4SF4, C1S, NCKAP5, CYP4F11, SAMD11, GALNTL6, TNS1, TRIM68, GBP3, TTC7A, COXFA4L3, RGS16, C4BPA, ETS2, TRIL, SERPINA6, CDH1, PLXNA2, STAT6, THEMIS2, ARHGEF40, PLAAT2, ZBTB38, RHOV, MROH2A, ITPRIP, HGD, LBH, TJP3, ADARB1, EVA1C, TAPBPL, GPRC5B, B3GNT3, ITGA2, NOTCH1, CDKN1C, MYO18A, SLC2A6, PLPP3, AZIN2, SLC6A6, GBP2, GHSR, ACOX2, FXYD2, MFNG, ZNF469, HERC6, FRMD5, ERLN, PITX2, RTP4, ANXA4, SLC7A2, CTSS, RAPH1, PBLD, FMN1, PPFIBP2, GJB1, TRIB3, MFSD12, GALM, SLC26A9, IGFBP4, GPT2, CLDN2, CRYAB, PADI1, HEXD, VASN, ANKRD1, HLA-B, PLEKHG7, RAB20, RFTN2, TSPAN14, SYNPO, HHIP, NHS, IGFBP5, DUSP5, KCNN4, CHL1, DOP1A, AKR1C1, SAMD9L, NOS1, PTPRU, PLXNC1, MAP3K1, KRT80, SERPING1, ONECUT1, SMOX, IL4R, DNAAF6, TNS4, KIRREL1, G0S2, CDC42EP1, SRPX2, ADAMTS16, IRAK2, SLC35F6, TNFAIP6, ANKRD22, SPINK1, GGT5, DKK3, AIM2, AKR1C2, SEPTIN4, NPY4R, FN1, CX3CL1, HLA-F, SMARCA2, IFITM2, SERPINA10, SGSH, FXYD6, RET, ENDOD1, RBP4, CHKB, NAV1, TGFA, SLC7A5, ZHX2, CEACAM1, PLAU, GPRIN2, PAX8
Column: 41598_2018_20458_MOESM6_ESM.xlsx-Table_S5-Unnamed_1
Caption: Dataset 5

Genes (13): SMARCA2, ZC3HAV1, DNAJA1, RPLP0, CASP9, HSP90AA1, ALDH1A1, PFKP, MX1, UBC, FBXO5, MAGI1, POLR2B
Column: 41598_2018_20458_MOESM5_ESM.xlsx-Table_S4-Unnamed_2
Caption: Dataset 4

Genes (40): TUBB6, GPR12, DDX39B, CDY1, CDK20, HCFC1, PRP4K, POLR2B, WDR24, NHLRC1, MX1, KCNE1, BIRC7, SMARCA2, ZC3HAV1, MAZ, WBP11, SUSD6, UBE2U, SNRNP200, HM13, MAGI1, ADGRG3, GBA3, KLK13, NTHL1, SLITRK3, HECW2, KCNRG, MAP3K20, ASMTL, PLXNA3, ASIC4, FBXO5, CASP9, HES7, F8A2, CDK11A, TRIM35, PHF5A
Column: 41598_2018_20458_MOESM3_ESM.xlsx-Table_S2-Unnamed_2
Caption: Dataset 2

Genes (15): RPLP0, IGSF1, PFKP, PCBP1, UBC, AKR1B10, ANXA2, DNAJA1, LGALS3BP, UGDH, HSP90AA1, RNF213, SLC25A11, ALDH1A1, SEMG1
Column: 41598_2018_20458_MOESM4_ESM.xlsx-Table_S3-Unnamed_2
Caption: Dataset 3

Genes (273): KCNN2, PARP12, KCNK1, GLRA3, THTPA, LONRF3, HOXA7, SYVN1, RAB20, XYLB, HR, SNW1, GABRE, MTMR4, TMEM229B, MC3R, ASMTL, IPO5, CDK20, GPC3, PSMA7, KLK13, USP13, OBI1, SNRNP27, ADGRG3, ADAM30, GPC4, POLR3A, CYP27B1, TRIM63, ASIC2, ITK, FBXO5, ASIC4, CLCC1, GPER1, HTR1A, ADCY4, TAF5, SERPINA6, SUSD6, CAMK2G, XPO1, PPP1R1C, CAPN6, RBM43, PCSK5, PDIA2, HECW2, MICB, NEK11, MARCHF7, POLR2G, F2RL3, KDM5D, NDUFAF2, ANAPC5, SERPINA3, MMP21, SPECC1, RPS6KA2, CHRNA2, CAPN9, CACNG6, HBZ, SLC25A1, POLR2E, CHRNA4, TOR1A, HPCAL1, TCF21, SFXN1, TNK2, PLPP2, HUWE1, F8A2, WBP11, OSGEPL1, TTK, TRAF4, NPAS1, GPR179, ADAMTS1, ATG4B, CARD10, ASIC3, WDR24, APOC4, FBXO43, TSSK2, DDX39B, MAZ, SLITRK3, CNR2, TUBB6, PSMC4, SERPINB12, HM13, NTHL1, PRP4K, DHX38, TRIM55, SLC30A3, AIRE, GPRC5D, CDK11B, IRAK2, MAPK12, TWIST2, PTPRA, ANXA9, DUSP4, ARL11, POLR2B, SCN1B, TBXA2R, TRIM35, CASP9, ZNF12, HCFC1, PCSK2, TMEM37, H3C11, TOPBP1, TTYH1, SPATS2, RET, ADCY6, ATP6V0E1, ME2, CKM, PSMB7, PLG, NUDT11, SMARCA2, SHPK, CDK5R1, OVGP1, TEC, NHLRC1, C5AR1, PCBP2, DUSP9, CRHR2, CPQ, GLRA2, CCDC97, ZCCHC7, RNF115, ASB18, ANXA7, GPX7, CIB2, ZNF793, HES7, LCE3C, KCNE1, PLXNA3, DYRK3, USP43, KCNJ1, UBE2U, MPZ, GBA3, CLIC5, SLC6A4, PLK3, ADAMTS15, PRMT5, SYTL4, GABRP, PGPEP1, CAV3, TNRC18, SRCAP, SPPL2B, ADGRF4, PPP2R2A, ADPRHL1, GUCY2D, SPCS3, BUB1, CDK11A, CDY1, BAHD1, BACE1, ADAMTS7, SPDEF, PTPN20, RNF39, BRD3, PSMD4, HCN4, MX1, SPRYD7, CXCR3, GNAI3, ADRB2, MYLK, ADPGK, KCNRG, LYN, DECR1, TYK2, P2RX7, HOXB4, REG4, UPK2, SUPT16H, FBXO30, TRIM52, ZC3HAV1, RXFP4, UBE2H, NCOA6, CA14, PHF5A, RHBDL1, NSD3, GDPD3, ADCK5, MAGI1, RDH11, IRF2BP1, ACTR2, P2RY2, SCGB2A2, THRA, CSNK2B, SLC25A19, FBXO8, SNRNP200, POLR2H, ARHGAP32, JAK1, ANAPC11, CDA, MAP3K20, ZNF569, IL2RA, LIPJ, IKBKG, ETNK1, PMPCA, RNF126, PRKAR1B, CSNK1G1, PRKAG2, MARCHF8, GPR173, PAFAH2, PRSS21, PRPF18, MADCAM1, SERPINA1, KCNMB4, CACNG2, MTMR6, KCNK6, CPE, RARA, CBLL2, TSHZ1, TCIRG1, SMARCC2, HERC4, TLK2, LAPTM5, TRIM14, ASB16, BIRC7, GPR12
Column: 41598_2018_20458_MOESM2_ESM.xlsx-Table_S1-Unnamed_2
Caption: Dataset 1

Paper: PMC5794779
